Paper: PMC13683362
Source: Rummagene, which extracts columns of genes from supplementary tables. Genes are given as human symbols even where the study used another organism, and not in the table's order.

Column: 41525_2026_589_MOESM1_ESM.pdf-4-Gene; 41525_2026_589_MOESM2_ESM.xlsx-SuppTable4-Unnamed_7
Genes (64): ACMSD, AMER3, ANXA11, APP, ARHGEF38, ARHGEF4, BCL2L2-PABPN1, BRWD1, BTG3, C21orf91, CCDC50, CCNT2, CHODL, CMTM5, COL28A1, CTNND2, CXADR, EFS, FAM168B, FKBP6, FYN, GIMAP6, GNPDA1, GPR148, GRM7, GSTCD, HLCS, HSF4, IL25, KMT2B, LRIG2, MIER2, MYH6, MYH7, NCAM2, OR2L3, OR4S1, OR4X1, PABPN1, PCDH17, PFKP, PITRM1, PLAC9, PMS2, PSMG1, SBK2, SBK3, SFTPA1, SFTPA2, SFTPD, SIM2, SLC22A17, SSC5D, TET2, TMEM114, TMEM254, TMPRSS15, UPK1A, UTS2B, VAT1L, VPS13B, ZBTB32, ZDHHC11B, ZNF681

Column: 41525_2026_589_MOESM1_ESM.pdf-8-Unnamed_0
Genes (45): ABCA1, ABCA7, ABI3, ACE, ADAM17, ADAMTS1, ANK3, ANKH, APP, BIN1, BLNK, CLNK, CLU, COX7C, CR1, CTSB, DOC2A, EED, FOXF1, GRN, HLA-DQA1, ICA1, IDUA, INPP5D, KLF16, LILRB2, MAPT, MS4A4A, MYO15A, NCK2, PLCG2, PTK2B, RASGEF1C, RBCK1, SCIMP, SHARPIN, SIGLEC11, SLC24A4, SLC2A4RG, SPPL2A, TMEM106B, TNIP1, TPCN1, UMAD1, WDR12
